Paper: PMC6884850
Gene lists read by software from the paper's tables and supplementary files (Rummagene). Names were converted to human gene symbols, whatever the organism studied; row order is not kept.

Column: 13071_2019_Article_3823.nxml--Gene_code
Caption: list of immune genes assigned in representative immune related pathways are shown in Table **3**  List of the differentially expressed genes mapped to representative immune-related pathways by KEGG pathway analysisADCY9CCL11CCL4CCR5CXCL12CXCL13CXCR1CXCR3CXCR5FOXO3GNG13PXNATG16L1ATG5CASRCTSBIFNAR1IFNAR2JUNNLRP3PYCARDRIPK3BIDICAM1IFNGR1IGHITGB2PRF1PTPN11CD3EIL21RIL6STIRF4NFKBIETGFBR1CD2CD22CD34CR2MMETFRCBLNKCD79AIL12BIL12RB2A2MC8GF2RL2PLAUR
Genes (49): A2M, ADCY9, ATG16L1, ATG5, BID, BLNK, C8G, CASR, CCL11, CCL4, CCR5, CD2, CD22, CD34, CD3E, CD79A, CR2, CTSB, CXCL12, CXCL13, CXCR1, CXCR3, CXCR5, F2RL2, FOXO3, GNG13, ICAM1, IFNAR1, IFNAR2, IFNGR1, IGH, IL12B, IL12RB2, IL21R, IL6ST, IRF4, ITGB2, JUN, MME, NFKBIE, NLRP3, PLAUR, PRF1, PTPN11, PXN, PYCARD, RIPK3, TFRC, TGFBR1

Column: 13071_2019_3823_MOESM2_ESM.xls-Additional_File_2_Table_S2-Unnamed_3
Caption: A total of 4**2**  Additional file 2: Table S2. List of all significant differentially expressed up- and downregulated genes
Genes (847): A2M, ABCB1, ABCD3, ABHD5, ABR, ACACB, ACADSB, ACIN1, ACKR4, ACOX1, ACSL4, ACTA1, ACTA2, ACTB, ACTC1, ACTN1, ACTN4, ACTR3, ADAM11, ADAM22, ADAM9, ADCY9, ADCYAP1, ADD1, ADGRD2, ADGRE2, ADGRE5, ADGRF5, ADISSP, ADRA2B, AFF3, AFF4, AGPAT3, AGPS, AHNAK, AIMP1, AKAP9, AKR1B1, ALDH18A1, ALDH2, ALDH3B1, ALDH5A1, ALDOA, ALOX5, AMBP, AMD1, ANAPC1, ANG, ANGPTL1, ANGPTL4, ANK1, ANK3, ANO5, ANOS1, ANP32B, AP2M1, APBA2, APBB2, APLN, APLNR, APOC1, APOE, AQR, AR, ARF4, ARHGAP20, ARHGAP30, ARHGDIA, ARHGEF1, ARL15, ARPC2, ARRDC3, ART5, ASAH2, ASGR1, ASH1L, ASPG, ASPNAT, ATF5, ATF6, ATG16L1, ATG5, ATP5IF1, ATRX, AVPI1, AZI2, B2M, B3GNT7, B4GALNT4, BANF1, BATF3, BCKDHA, BCL2L11, BCL7B, BCO2, BHLHE40, BICD1, BICD2, BID, BIRC2, BLNK, BMPR1B, BRD2, BTN1A1, BTN2A2, C1QL2, C1orf21, C4A, C8G, CA6, CALB2, CALCOCO2, CALD1, CAMK2D, CAMK2G, CAMKK2, CAMSAP2, CAPN5, CARMIL2, CARS1, CASP14, CASQ1, CASR, CAST, CBS, CBX2, CCDC136, CCDC88C, CCL11, CCL4, CCN2, CCND1, CCND2, CCNYL1, CCR5, CD163, CD2, CD200, CD209, CD22, CD274, CD276, CD34, CD3E, CD74, CD79A, CDAN1, CDC14A, CDC42SE2, CDH5, CDH6, CDO1, CEBPD, CENPX, CEPT1, CFAP65, CGREF1, CHD5, CHODL, CHP1, CHST11, CIPC, CIRBP, CKAP4, CKB, CLCN2, CLDN15, CLDN4, CLDN5, CLEC10A, CLEC1A, CLEC4M, CLRN3, CLSTN1, CLVS1, CMA1, CMTM3, CNKSR2, CNNM1, CNNM3, CNPPD1, CNPY2, CNPY4, COL10A1, COL1A2, COL21A1, COL6A1, COL6A3, COL7A1, COLEC11, COPZ1, COPZ2, COTL1, COX4I2, COX5B, COX8A, CPEB4, CPSF7, CPT1A, CPT1B, CPXM2, CR2, CREB3, CREB3L2, CRELD2, CRIP1, CRIP2, CRLF1, CSF2RB, CSTB, CTDSP2, CTHRC1, CTSB, CTSD, CTSK, CUBN, CXCL1, CXCL12, CXCR1, CXCR3, CXCR5, CYP1A1, CYP46A1, DAP, DCAF12, DDX43, DENND5A, DENND5B, DERL2, DHX35, DIO2, DKK1, DLST, DMBT1, DNAH3, DNAJB11, DNAJB9, DNASE1L3, DOC2A, DPP7, DPT, DPYSL3, DSCAML1, DSP, DTX3L, DUSP10, DUSP22, DUSP8, EBF1, EEF1A1, EEF2, EEIG1, EFNA5, EGLN1, EGR2, EHD2, EIF2AK2, EIF2AK3, ELL2, ELOVL5, EML6, ENDOD1, ENTPD2, ENTPD8, EPCIP, EPHA5, EPRS1, EPS15L1, ERAL1, ERC2, ERV3-1, ESRRA, ETS2, ETV4, EVA1B, EXO1, EYA1, F2RL2, FABP3, FABP5, FADS2, FAM110C, FAM117A, FAM120C, FAM13C, FAM168A, FAU, FBXL16, FBXO16, FBXO38, FCGBP, FCHSD2, FGFRL1, FICD, FKBP11, FKBP1A, FLNC, FMN2, FNBP1L, FNDC3A, FNDC4, FOXL2, FOXO3, FOXQ1, FRMD4A, FRY, FSCB, FTH1, FUBP3, G0S2, GAPDH, GAREM1, GBGT1, GCNT1, GFI1B, GFPT1, GIMAP2, GIMAP4, GIMAP7, GLIS2, GNA11, GNA12, GNG13, GOLGA5, GOLGA6L19, GPC1, GPNMB, GPR4, GPT2, GPX3, GRAMD1A, GRINA, GRK3, GRM4, GTF2F2, GUCY2C, GULP1, GXYLT2, H3-3A, HAGH, HAMP, HARBI1, HEPACAM, HERC6, HERPUD1, HEY1, HHATL, HIBADH, HILPDA, HINT1, HIP1, HIRIP3, HLA-A, HMCN1, HMGB3, HNRNPL, HNRNPM, HOXC13, HSD11B2, HSP90B1, HSPA13, HSPA1L, ICAM1, IFI44, IFI44L, IFNAR1, IFNAR2, IFNGR1, IGFBP7, IGFLR1, IGH, IGL, IGLL1, IGLL5, IL12B, IL12RB2, IL13RA2, IL16, IL21R, IL6ST, INAFM2, INPP5D, INTS4, IQCB1, IQSEC2, IRF4, IRS2, IST1, ITGA7, ITGB2, ITGB7, ITM2A, JCAD, JMJD1C, JPT1, JUN, KATNIP, KCNJ5, KCNJ9, KCNK1, KCNQ5, KCTD17, KCTD5, KHNYN, KIDINS220, KLF8, KMT2A, KPNA3, KRT8, LAG3, LAMP1, LAMTOR4, LBP, LDHA, LDLRAP1, LGALS2, LGI1, LHCGR, LIME1, LIN7A, LIPE, LIPH, LMAN1, LMAN1L, LMF2, LMO4, LOX, LPCAT4, LRAT, LRCH2, LRP8, LRRC15, LSM3, LTA4H, LTB4R, LUZP2, LYSET, LYVE1, MANF, MAP4, MAP6D1, MAP7, MAP7D1, MAPRE3, MARCKSL1, MARK2, MAT1A, MATK, MBL2, MCCC1, MED26, MEF2B, MEF2D, MEGF6, MGARP, MGAT3, MGLL, MGST1, MIA3, MLANA, MLKL, MLPH, MLST8, MME, MMP13, MMP28, MOGS, MOSMO, MOSPD1, MPDZ, MPZL2, MR1, MRAS, MRC1, MRPL17, MRPS26, MSI2, MSRB2, MTHFD2, MTUS1, MUC1, MUC5AC, MUC7, MX1, MX2, MYDGF, MYH1, MYH11, MYH9, MYO10, MYO1B, MYO9B, MYOM1, NAA35, NABP2, NACC1, NDRG1, NECAB2, NECTIN2, NEDD8, NET1, NFKBIE, NID1, NLK, NLRP3, NMB, NME1, NOSIP, NPDC1, NPTX2, NRARP, NTN3, NUCLEOLIN, NUTF2, NXPE3, NYNRIN, OAZ2, OGFRL1, OGT, OLFML2B, OLFML3, ORMDL2, OTUD7A, OXCT1, P2RY2, P2RY8, PABPC1, PAG1, PAK3, PANK2, PAPOLB, PARP12, PARP3, PAX5, PDIA4, PDIA5, PDLIM5, PDZD7, PEMT, PEX5L, PGLYRP2, PGRMC1, PHGDH, PHLDB1, PITPNC1, PLAAT4, PLAC8, PLAUR, PLCL1, PLD4, PLEKHF1, PLOD2, PLP2, PLVAP, PLXDC1, PNP, POSTN, POU2AF1, POU2F2, PPARGC1B, PPHLN1, PPIE, PPP1R3G, PPP2R2D, PPT2, PPTC7, PRDM1, PRDX1, PRELID1, PRF1, PRICKLE1, PRKCH, PRKCSH, PRKG1, PRKN, PRLHR, PROM2, PRR36, PRRT1, PRSS27, PRSS3, PRUNE1, PRXL2A, PSAT1, PSD3, PSMD1, PSMG4, PTBP2, PTMA, PTP4A2, PTPN11, PTPN12, PTPRJ, PTPRN2, PXN, PYCARD, PYCR2, RAB31, RAB37, RAB38, RAB40B, RAMP1, RAP1GAP2, RAPGEF6, RASEF, RASGRP1, RBBP6, RBM14, RBM25, RBM5, RCSD1, RDH11, REP15, REXO1, RFC2, RGCC, RGS21, RHOBTB2, RIPK3, RNASEH2B, RND1, RNF186, RNF213, RNF24, RPL18A, RPL36A, RPL38, RPL9, RPLP1, RPS19, RPS27A, RPS3, RPS4X, RPS6KB2, RRAGC, RRBP1, RSAD2, RSRP1, RTP3, S100A1, S100A4, SACS, SAMD9L, SASH1, SBF2, SBNO2, SCAND3, SCARB1, SCG3, SCRIB, SDS, SEC23B, SEC61G, SELENOM, SELENOO, SELENOP, SEPTIN9, SERP1, SERPINH1, SFMBT1, SH3BGRL3, SH3KBP1, SH3PXD2B, SHLD2, SIGLEC5, SLA, SLAIN1, SLAMF9, SLC16A4, SLC17A5, SLC1A4, SLC1A5, SLC22A13, SLC24A4, SLC25A3, SLC25A36, SLC25A4, SLC25A5, SLC2A1, SLC2A10, SLC2A9, SLC35B4, SLC38A3, SLC38A4, SLC39A1, SLC43A2, SLC45A4, SLC4A1AP, SLC4A7, SLC52A3, SLC66A2, SLC67A1, SLC7A11, SLC7A6, SLC9A6, SLCO2A1, SLCO2B1, SMARCC1, SMARCD2, SMIM22, SMN1, SMPD3, SMYD1, SND1, SNX21, SOCS1, SORL1, SOX6, SPATS2, SPATS2L, SPIRE1, SPTB, SPTBN1, SPTLC2, SRGAP3, SRGN, SRRM5, SRSF2, SRSF4, SRSF7, SSBP2, SSR1, SSR4, ST6GAL2, STAC3, STC2, STK38, STK38L, STMN2, STMN3, STRA8, STRBP, STRN, SULT2B1, SUN1, SUSD1, SWAP70, SYNC, SYNE1, SYNE3, SYNGAP1, SYNGR1, TBC1D2, TCF12, TCF7L2, TCIM, TECPR2, TENT5C, TFEB, TFRC, TGFBI, TGFBR1, THBS3, THEMIS2, THRAP3, THRB, TIGIT, TIPARP, TIPE3, TLR6, TMED10, TMED2, TMED3, TMED5, TMEFF1, TMEM163, TMEM167A, TMEM184B, TMEM263, TMEM47, TMEM81, TMEM86A, TMEM87A, TMEM88, TMPRSS9, TNFRSF11B, TNFRSF13B, TNFRSF14, TNFRSF17, TNFRSF6B, TNFRSF9, TPI1, TPP2, TRIM25, TRIM39, TRIM42, TRIM8, TRIM9, TRPM5, TTC17, TTN, TUBB4A, TUSC3, TVP23A, TXLNA, TXNDC5, U2SURP, UBB, UBC, UBE2D2, UBL4A, UBR4, UCK2, UCP2, UFM1, UNC13B, USO1, USP2, USP32, VAMP1, VAPB, VAT1, VCP, VDR, VIPR1, VRK3, VSIR, VSTM2A, VWDE, WASF2, WDR26, WDR48, WEE1, WFDC2, WIZ, WNK2, XKR5, XPNPEP1, YBX1, YTHDC1, ZC3H13, ZC3H18, ZEB1, ZGPAT, ZMYM1, ZNF112, ZNF239, ZNF511, ZNF530, ZNF57, ZNF703, ZNF706, ZNF79, ZNRF1, ZNRF2, ZP3, ZSCAN2
